Gene lists read by software from the paper's tables and supplementary files (Rummagene). Names were converted to human gene symbols, whatever the organism studied; row order is not kept.

Genes (973): AAK1, ABCA1, ABCB1, ABCF1, ABCG1, ABHD15, ABHD5, ABI3, ABRACL, ACAA2, ACHE, ACSL1, ACTB, ACTN4, ADAM19, ADGRE5, ADIPOR1, ADRB2, ADRM1, AGO2, AHNAK, AHR, AHSA1, AKAP17A, AKIRIN1, ALDOA, ALOX5AP, AMPD2, ANKHD1, ANKRD28, ANKRD37, ANXA1, ANXA11, ANXA2, ANXA2R, ANXA5, AP3S1, APOBEC3G, APOL3, AQP3, ARF1, ARF4, ARFGAP3, ARHGAP15, ARHGDIA, ARHGDIB, ARHGEF7, ARIH2, ARL4A, ARL4C, ARPC5L, ATF3, ATF7IP2, ATG12, ATG2A, ATG3, ATP1A1, ATP1B1, ATP2B4, ATP5F1B, ATP5PB, ATP6AP2, ATP6V0B, ATP6V0C, AUTS2, AZIN1, B4GALT1, BAG3, BCAS2, BCL2, BCL2A1, BCL9L, BHLHE40, BIK, BLK, BLOC1S2, BLTP3B, BMAL1, BRD2, BRD9, BSG, BTG1, BTG2, BTG3, BUD23, BUD31, BZW1, C12orf75, C21orf91, CA2, CACYBP, CALM1, CAMK1D, CAPG, CASP4, CAST, CCAR2, CCDC107, CCDC47, CCDC6, CCDC85B, CCL20, CCL5, CCND2, CCNH, CCNI, CCNL1, CCR6, CCT2, CCT4, CCT5, CD151, CD2, CD3E, CD40LG, CD44, CD52, CD53, CD58, CD6, CD63, CD69, CD7, CD82, CD83, CD8A, CD9, CD96, CD99, CDADC1, CDC14A, CDC37, CDC42EP3, CDC73, CDK17, CDK5RAP1, CDKN1A, CEBPD, CEBPZ, CENPN, CERK, CHCHD10, CHCHD2, CHD1, CHD2, CHMP1A, CHMP2B, CHORDC1, CIB1, CISD2, CISH, CITED2, CKLF, CKS2, CLEC2B, CLIC1, CLIC3, CLIC5, CLINT1, CLK1, CLTB, CMC2, CMTM3, CMTM6, CNN2, COG3, COPE, COPS3, COPS8, COPS9, COX19, COX5A, COX6A1, COX7B, CPNE7, CREB3L2, CRELD2, CREM, CRIP1, CRTC2, CRY1, CSF1, CSNK1D, CSRNP1, CTDP1, CTR9, CTSA, CTSB, CTSH, CTSW, CXCL16, CXCR3, CXCR4, CXCR6, CYB5R3, CYRIB, CYTH3, DAZAP1, DBF4, DCAF13, DDIT4, DDOST, DDX21, DDX24, DDX39A, DDX3X, DDX3Y, DEGS1, DENND3, DERL1, DERL2, DHCR7, DHRS3, DHRS7, DKK3, DNAAF2, DNAJA1, DNAJA4, DNAJB1, DNAJB11, DNAJB4, DNAJB6, DNAJB9, DNAJC1, DNAJC2, DNAJC3, DNM2, DNTTIP2, DOK2, DPP4, DSE, DUSP1, DUSP10, DUSP16, DUSP2, DYNC1H1, DYNLL1, DYNLT3, ECE1, EEF1A1, EEIG1, EGR1, EHD1, EIF1, EIF1AX, EIF2AK2, EIF4A1, EIF4A3, EIF4EBP1, EIF4G2, EIF5, EIF6, ELK3, ELL, ELL2, ELOC, ELOVL4, ELOVL5, ELP5, EMB, EMC10, EMC4, EMC7, EMD, EML4, EOLA2, EPAS1, EPN1, ERGIC1, ERLEC1, ERN1, ERVK3-1, ESPN, ETF1, ETV3, EWSR1, FAM177A1, FAM43A, FAM50A, FBRS, FBXO7, FDX1, FERMT3, FGFR1OP2, FKBP11, FKBP2, FKBP4, FLNA, FLT3LG, FMNL1, FNBP1, FOS, FOSB, FOSL2, FRMD4B, FTH1, FURIN, FUS, FYN, G3BP2, GABARAPL1, GADD45A, GADD45B, GALC, GAPDH, GATA3, GATAD2A, GBP5, GCH1, GCHFR, GDE1, GDI1, GET4, GGA2, GINM1, GLIPR1, GLRX, GLTP, GLUL, GNA13, GNA15, GNAI3, GNAS, GNB2, GNG2, GNL1, GORASP2, GPI, GPN1, GPR171, GPR183, GPR35, GPR65, GPRIN3, GPX4, GRAMD1A, GRAMD1B, GTF3C1, GUK1, GYG1, GZMK, GZMM, H1-2, H2AC19, H2AC25, H2AC6, H2AJ, H2AX, H2AZ2, H3-3B, HAUS2, HCST, HELZ, HERPUD1, HERPUD2, HES4, HK1, HLA-A, HLA-B, HLA-C, HM13, HMGB1, HNRNPA1, HNRNPAB, HNRNPC, HNRNPH3, HNRNPLL, HNRNPM, HNRNPUL1, HOPX, HPCAL1, HSP90AA1, HSP90AB1, HSP90B1, HSPA1A, HSPA1B, HSPA5, HSPA6, HSPA8, HSPA9, HSPB1, HSPD1, HSPE1, HSPH1, HTATSF1, HYPK, ICAM1, ICAM3, ID1, ID2, IDI1, IDS, IER2, IER3, IER3IP1, IER5, IFI44, IFITM1, IFITM2, IFITM3, IFNGR1, IFRD1, IGFBP4, IL16, IL18R1, IL18RAP, IL2, IL21R, IL2RB, IL32, IL4I1, IL7R, ILF2, ILK, IMP4, IRF7, IRS2, ITGA1, ITGA5, ITGAE, ITM2C, IVNS1ABP, JAK1, JAML, JMJD1C, JMJD6, JOSD1, JUN, JUND, KDM6B, KDSR, KLF10, KLF6, KLHL18, KLRB1, KLRC1, KLRG1, KMT2E, KPNA3, LAMP1, LAP3, LAPTM5, LATS2, LAX1, LCP1, LCP2, LDHA, LDLRAD4, LGALS3, LMNA, LPCAT4, LPIN2, LPXN, LRPAP1, LRRC59, LRRFIP2, LSR, LST1, LTB, LTK, LUZP1, LYAR, MACO1, MAEA, MAF, MAFF, MAGOH, MANF, MAP1LC3B, MAP2K1, MAP2K3, MAP2K7, MAP3K4, MAP3K8, MAPK8, MAPKAPK2, MAPRE1, MAT2A, MATK, MAZ, MBNL2, MCL1, ME1, MED31, METRNL, METTL9, MGAT1, MID1IP1, MIF, MORF4L2, MPC1, MPZL3, MRPL10, MRPL47, MRPS6, MSN, MT-ND1, MT-ND2, MT-ND6, MTCH1, MTDH, MXD1, MYADM, MYBL1, MYD88, MYDGF, MYH9, MYL12A, MYL6, MYLIP, MZT2A, N4BP3, NABP1, NANS, NAPA, NARF, NASP, NBL1, NCF1, NCF4, NCOR2, NCR3, NDEL1, NDFIP2, NDRG1, NDST2, NDUFAF8, NDUFB2, NEDD9, NEU1, NFKB1, NFKB2, NFKBIA, NFKBIZ, NHERF1, NICOL1, NINJ1, NKD1, NMRK1, NOL7, NOP10, NR1D1, NR1D2, NR1H2, NR3C1, NR4A1, NR4A3, NRBP1, NRIP1, NUDT16L1, NUP98, NUS1, NUTF2, NXPH4, NXT1, OAT, OCIAD1, OCIAD2, ODC1, ODF2L, OFD1, ORAI2, OSBPL8, OSTC, OSTF1, P4HB, PABPC1, PAFAH1B1, PAPOLA, PARP8, PAXX, PBX4, PBXIP1, PCGF5, PDCD4, PDCL3, PDE4B, PDE4D, PDE8A, PDIA3, PDIA6, PDZD8, PELO, PER1, PERP, PFKFB3, PGAM1, PGK1, PHACTR2, PHF1, PHLDA1, PIGT, PIM1, PIM3, PITHD1, PLAUR, PLEKHA2, PLEKHB2, PLIN2, PLK3, PLP2, PLPP5, PLXND1, PMAIP1, PMEPA1, PNP, PNPLA2, POLR1C, POLR1E, POLR2C, POLR2K, POLR2L, PPIB, PPP1CB, PPP1R10, PPP1R14B, PPP1R15A, PPP1R16B, PPP1R18, PPP1R2, PPP2CA, PPP2R5C, PPT1, PRDX5, PRDX6, PRELID3B, PRKAR2A, PRKX, PRMT9, PRNP, PRPF40A, PRR7, PSMA3, PSMA7, PSMB6, PSMC3, PSMD12, PSMD14, PSMD2, PSMD8, PSME2, PTBP1, PTGER2, PTGER4, PTGES3, PTK2B, PTMA, PTP4A1, PTPN2, PTPN22, PTPN7, PTPRE, PTTG1IP, PUF60, RAB11FIP1, RAB18, RAB1A, RAB5A, RAB5C, RAB8B, RABGEF1, RABGGTB, RALGAPA1, RAN, RANBP1, RANBP2, RARA, RASSF2, RASSF5, RBKS, RBM17, RBM22, RBM3, RBM8A, RBMS1, RBPJ, REEP5, REL, RELA, RELB, RELT, RGCC, RGL4, RGS16, RGS2, RGS3, RHEB, RHOC, RHOF, RIOK1, RNF11, RNF115, RNF166, RNF168, RNF7, RNH1, RNPS1, ROCK1, ROMO1, RORA, RORC, RPL17, RPL22L1, RPL28, RPL35, RPL36AL, RPL8, RPLP0, RPLP1, RPN2, RPP21, RPS16, RPS19BP1, RPS26, RRAGA, RRP7A, RSRP1, RUNX2, RUNX3, RWDD1, S100A10, S100A11, S100A4, S100A6, SAFB2, SAMSN1, SAR1A, SAR1B, SASH3, SAT1, SCAF11, SCART1, SDF2L1, SEC11C, SEC13, SEC14L1, SEC61A1, SEC61B, SEC61G, SELENOK, SELENOS, SELENOT, SERBP1, SERP1, SERPINB9, SERPINH1, SERTAD1, SESN1, SETD7, SF3B2, SF3B5, SF3B6, SGK1, SH2D2A, SH3BGRL3, SH3GLB1, SIVA1, SKI, SKIL, SKP1, SLA2, SLAMF1, SLBP, SLC10A3, SLC16A3, SLC1A5, SLC25A32, SLC25A5, SLC2A3, SLC35B1, SLC37A3, SLC38A1, SLC38A2, SLC39A8, SLC3A2, SLC4A10, SLC6A6, SLC7A5, SLTM, SMAD3, SMAD7, SMAP1, SMIM13, SMIM3, SNAPC2, SNRPB, SNU13, SNX6, SNX9, SOCS1, SORBS3, SP100, SP140, SPCS3, SPOCK2, SPPL2A, SPRY1, SPSB3, SPTY2D1, SQSTM1, SRA1, SRGN, SRP19, SRP72, SRRM1, SRRM2, SRRT, SRSF2, SRSF3, SRSF5, SRSF7, SS18L2, SSR3, SSR4, STAT1, STAT4, STAT5A, STAU1, STIP1, STK17A, STK17B, STK24, STOM, STRAP, STX11, SUCO, SUGT1, SUMO1, SUPT5H, SURF2, SURF4, SYAP1, SYNGR2, SYNJ2, SYTL2, TAF7, TAGAP, TANK, TAPBP, TBC1D16, TBCD, TBPL1, TC2N, TCF25, TCP1, TENT5C, TGFB1, THBS1, TIFA, TIGAR, TIMM8B, TIMP1, TIPARP, TLE1, TM9SF1, TMBIM6, TMC6, TMED10, TMED2, TMED5, TMED9, TMEM107, TMEM147, TMEM14B, TMEM14C, TMEM248, TMEM50A, TMEM87A, TMIGD2, TMSB4X, TMX4, TNF, TNFAIP3, TNFAIP8, TNFRSF18, TNFRSF1A, TNFRSF1B, TNFRSF25, TNFSF13B, TNFSF14, TNIK, TNIP1, TOB1, TOMM22, TOMM5, TOP1, TOR1A, TOX4, TP53I13, TPD52, TPI1, TPM3, TPM4, TPT1, TRABD, TRAF3, TRAF4, TRAM1, TRIB2, TRMT10C, TRMT112, TSC22D2, TSEN54, TSPAN15, TSPYL2, TTC39C, TTC7A, TUBA1B, TUBA1C, TUBA4A, TUBB2A, TUBB4B, TXN, TXNDC12, UAP1, UBAP1, UBB, UBC, UBE2A, UBE2D1, UBE2D3, UBE2G1, UBE2J1, UBE2K, UBE2S, UBL5, UBQLN1, UFD1, UFM1, UNC119, UPP1, USP12, USP36, VDAC1, VDAC2, VIM, VMP1, VPS37B, VSIR, WARS2, WDR86, WHRN, WIPF1, WSB1, WTAP, XBP1, XCL1, XCL2, YBX1, YIPF5, YME1L1, YPEL5, YTHDF2, YWHAH, YWHAQ, YWHAZ, ZBTB16, ZC3H12A, ZDHHC7, ZFAND2A, ZFAND5, ZFP36, ZFP36L1, ZFP36L2, ZFYVE28, ZNF207, ZNF267, ZNF331, ZNF580, ZNF683, ZNF791, ZPR1, ZYX
Column: pnas.2506168123.sd02.xlsx-Supplementary_Table_4_Cluster_B-Unnamed_12

Genes (961): AAR2, AARSD1, ABCB1, ABCE1, ABHD10, ABHD14B, ABLIM1, ABRAXAS1, ACAP1, ACBD6, ACP1, ACTN1, ADAR, ADD3, ADH5, ADIPOR1, ADK, ADPRM, ADPRS, ADTRP, AGGF1, AGPAT5, AHCY, AIF1, AIMP1, AIP, AK5, AK6, ALG13, ALKBH7, ANKRA2, ANKRD12, ANKRD44, ANKRD49, ANKRD55, ANP32B, AP3M2, APBA2, APBB1, APEX1, API5, APP, APRT, AQP3, AREG, ARFGAP2, ARHGAP45, ARHGEF1, ARHGEF7, ARID5A, ARL14EP, ARL2BP, ARL6IP4, ARMC8, ARMH1, ARRDC2, ARRDC3, ARRDC4, ASB8, ASH1L, ASNSD1, ATF7IP2, ATG14, ATM, ATP5F1A, ATP5F1C, ATP5MC2, ATP6V1G1, ATRAID, ATXN7L3B, AVL9, BACH2, BAZ2A, BCAS4, BEND5, BET1L, BEX2, BEX3, BEX4, BIRC2, BLCAP, BNIP2, BNIP3, BNIP3L, BRIX1, BRWD1, BSDC1, BTF3, BTF3L4, BTG1, C11orf58, C12orf57, C1QBP, C1orf162, C1orf52, C5orf24, CACUL1, CAMK4, CAPN7, CARS1, CBLL1, CBX5, CCAR1, CCDC174, CCDC28A, CCDC57, CCDC59, CCDC66, CCL28, CCNC, CCND3, CCNG1, CCNI, CCNL1, CCNT1, CCNT2, CCR7, CCT8, CD28, CD40LG, CD55, CD6, CDC37L1, CDC40, CDKN1B, CDKN2AIP, CELF1, CELF2, CENPC, CENPV, CEP57, CEP68, CEP85L, CEP95, CFAP20, CFAP36, CFAP68, CFL2, CHCHD10, CHD1, CHD2, CHD7, CHKA, CHMP3, CHMP7, CHURC1, CIAPIN1, CIRBP, CKAP4, CLEC11A, CLINT1, CLN5, CMTM8, CNBP, CNOT7, CNOT8, CNST, COA5, COG1, COIL, COL18A1, COMMD2, COMMD6, COPS2, COQ6, COQ8A, COX4I1, COX7A2L, COX7C, CPSF6, CRBN, CREBRF, CRLF3, CRTC3, CRYZL1, CSDE1, CSNK1A1, CTBS, CUL5, CUTC, CWC15, CYFIP2, CYLD, CYTH1, CYTIP, DAP3, DCAF16, DCK, DCP1A, DCTN4, DDX17, DDX18, DDX20, DDX21, DDX24, DDX47, DDX5, DDX50, DDX56, DDX6, DENND6A, DGKA, DHRS3, DLD, DLST, DMTF1, DNAJB14, DNAJC19, DNPH1, DOCK10, DPEP2, DPH1, DYNLT1, DYRK2, EAPP, EEF1A1, EEF1B2, EEF1D, EEF1E1, EEF1G, EEF2, EEIG1, EIF1, EIF1B, EIF2A, EIF2D, EIF2S3, EIF3D, EIF3E, EIF3F, EIF3G, EIF3H, EIF3K, EIF3L, EIF3M, EIF4B, EIF4EBP3, EIF4H, EIF5A, ELF2, ELP2, EMC6, EMG1, EPB41, EPC1, EPHX2, ERCC4, ERCC5, ERP29, ESD, ESF1, ETFDH, ETFRF1, FAM117B, FAM162A, FAM32A, FASTKD2, FASTKD4, FAU, FBL, FBXL3, FBXO21, FBXO3, FCGRT, FCMR, FHIT, FLT3LG, FNBP4, FNTA, FOS, FOXP1, FXYD5, FYB1, FYRD1, G3BP2, GCC2, GCSAM, GGNBP2, GGT7, GIMAP1, GIMAP7, GLOD4, GMCL1, GMEB2, GMFG, GNPAT, GOSR1, GPR183, GPSM3, GRAMD1A, GRAP, GRSF1, GSTM2, GTF2B, GTF2IRD2B, GYPC, H4C3, HADHA, HAX1, HBP1, HBS1L, HIF1A, HINT1, HIP1R, HIVEP1, HNRNPA1, HPS4, HSBP1L1, HSF2, ICOS, IFNAR1, IFNGR2, IGBP1, IKZF1, IKZF5, IL16, IL23A, IL6ST, IL7R, ILF2, ILF3, IMPDH2, INO80D, INPP5K, INTS6, IREB2, IRF2BP2, IRS2, ISCA2, ISCU, ITPKB, JAK3, JUNB, KAT7, KAT8, KCNA3, KDM2A, KDM7A, KIF2A, KIFAP3, KLF2, KLF3, KLF5, KLF7, KLF9, KLHDC2, KLHL24, KLHL36, KLHL9, KPNA5, KRAS, KRR1, LAMTOR3, LATS1, LDHB, LDLRAP1, LEF1, LENG8, LEPROT, LEPROTL1, LETMD1, LGALS3BP, LIMD2, LINS1, LMBR1, LMBR1L, LONP2, LRRN3, LSM5, LSM7, LSR, LTA, LTA4H, LTAP1, LTB, LTV1, LUC7L3, LYPD3, LYPLAL1, LYRM9, MAD2L1BP, MAGEH1, MAL, MALSU1, MAML2, MARF1, MAX, MBIP, MBNL1, MBTPS1, MCUB, MDM4, MED10, MED30, MED9, METTL17, METTL21A, MFNG, MGAT4A, MIER1, MIOS, MLLT3, MMADHC, MMD, MMP28, MMS19, MOAP1, MOCS2, MORC3, MORF4L1, MPHOSPH10, MPHOSPH8, MRPL3, MRPL38, MRPL44, MRPL45, MRPL46, MRPL49, MRPL9, MRPS18B, MRPS23, MRPS24, MRPS25, MRPS35, MRPS7, MSL3, MT-CO3, MT-CYB, MT-ND1, MTERF4, MTHFD2L, MTMR14, MTR, MTRFR, MYC, MYCBP2, N4BP2L2, NAA16, NAA25, NACA, NAE1, NAP1L1, NAP1L4, NAT9, NBEAL1, NCBP2, NDE1, NDFIP1, NDUFAF4, NDUFB9, NDUFC1, NDUFS2, NDUFS3, NDUFV2, NECAP1, NECAP2, NELL2, NET1, NFKBIA, NFKBIZ, NGDN, NIFK, NINJ1, NIPSNAP2, NKAP, NKTR, NLRP1, NME4, NOG, NOL11, NOL7, NOL9, NOP53, NOSIP, NPM1, NRBF2, NSA2, NSL1, NUAK2, NUCB2, NUCKS1, NUDCD2, NUDCD3, NUDT16L1, NUP133, NUP54, NUP58, OCIAD2, ORMDL3, OSER1, OXA1L, OXLD1, OXNAD1, P2RY10, PA2G4, PABPC1, PABPC4, PAG1, PAICS, PARP6, PASK, PCBP2, PCIF1, PCM1, PCMTD2, PCSK1N, PDCD2, PDCD4, PDE12, PDE3B, PDK1, PEBP1, PELI1, PER1, PEX11B, PFDN5, PGGHG, PHACTR2, PHB2, PHC3, PHF1, PHF20L1, PHF3, PHLDB3, PIAS1, PIK3CD, PIK3IP1, PIM2, PIP4P1, PKN2, PLAG1, PMPCB, PNISR, PNN, PNRC1, PNRC2, POLR1C, POLR1D, POLR1F, POLR2C, POLR2D, PPA1, PPCS, PPHLN1, PPIG, PPIL4, PPM1K, PPP1R2, PPWD1, PREPL, PRKAR1B, PRKRA, PRMT2, PRRC2C, PSIP1, PSMA1, PSMD5, PSMD7, PSMG4, PTGER4, PTK2, PTPN1, PTPRK, PWP1, QRICH1, QTRT1, R3HDM4, RAB30, RAB33A, RAB3GAP1, RACK1, RAD23A, RALA, RASA2, RASA3, RASGEF1B, RASGRP2, RB1CC1, RBL2, RBM11, RBM17, RBM25, RBM3, RBM33, RBM4, RBM43, RBM48, RBM7, RBMX, RC3H2, RCAN3, RCC1, RDH14, RETREG1, REV1, RGMB, RGS10, RHNO1, RHOH, RIC1, RIC3, RICTOR, RIF1, RIN3, RIPOR2, RLIM, RNASEH1, RNF114, RNF125, RNF138, RNF145, RNF216, RNF4, RNMT, RNPC3, RPIA, RPL10, RPL10A, RPL11, RPL12, RPL13, RPL13A, RPL14, RPL15, RPL17, RPL18, RPL18A, RPL19, RPL21, RPL22, RPL23, RPL23A, RPL24, RPL26, RPL27, RPL27A, RPL28, RPL29, RPL3, RPL30, RPL31, RPL32, RPL34, RPL35, RPL35A, RPL36, RPL37, RPL37A, RPL38, RPL39, RPL4, RPL5, RPL6, RPL7, RPL7A, RPL7L1, RPL8, RPL9, RPLP0, RPLP1, RPLP2, RPP38, RPS11, RPS12, RPS13, RPS14, RPS15, RPS15A, RPS16, RPS17, RPS18, RPS19, RPS2, RPS21, RPS23, RPS24, RPS25, RPS26, RPS27A, RPS28, RPS3, RPS3A, RPS4X, RPS4Y1, RPS5, RPS6, RPS6KB1, RPS7, RPS8, RPS9, RPSA, RSF1, RSL1D1, RSL24D1, RTRAF, RWDD3, S100B, S1PR1, SAMHD1, SARAF, SATB1, SBDS, SC5D, SCML1, SCML4, SDCBP, SEC62, SECISBP2, SELENOM, SELL, SERBP1, SERINC1, SERINC5, SERP1, SESN1, SESN3, SETD1B, SF1, SF3A2, SF3B1, SFI1, SFSWAP, SFXN1, SGK1, SGTB, SH3YL1, SIAH1, SINHCAF, SIRAL2, SIVA1, SLC25A3, SLC25A36, SLC25A45, SLC25A6, SLC2A11, SLC35H1, SLC40A1, SLC71A1, SLC7A6, SLC8B1, SLC9A3, SMARCE1, SMC3, SMCHD1, SMDT1, SMIM26, SMPD1, SNN, SNRK, SNRNP40, SNRPA1, SNRPD2, SNRPE, SNX9, SOCS3, SORBS3, SOX4, SP140L, SPINT2, SPNS1, SREBF1, SREK1, SRP9, SRSF1, SRSF10, SRSF11, SSBP1, SSBP2, SSH2, ST13, STAG2, STAT3, STK17A, STK4, STMN3, STX16, SUPV3L1, SUSD3, SVIP, SYF2, SYPL1, TACC3, TACO1, TAF11, TAF4B, TAF9, TARDBP, TATDN1, TBC1D10C, TBC1D15, TBP, TCAF2, TCEA3, TCEAL3, TCERG1, TCF7, TCP11L2, TDG, TECPR1, TECR, TENT2, TESPA1, TFAM, TGFBR2, TGS1, THAP7, THEM4, THRA, THUMPD1, THUMPD2, THUMPD3, THYN1, TIGD1, TIMM9, TLE5, TLK1, TMC8, TMED4, TMEM106B, TMEM123, TMEM128, TMEM131L, TMEM204, TMEM243, TMEM38B, TMEM41B, TMIGD2, TMPO, TNFAIP8, TNFRSF10A, TNFRSF25, TNFSF8, TNRC6B, TOMM20, TOMM22, TOMM7, TPP2, TPT1, TRABD2A, TRAF3IP3, TRAPPC2B, TRDMT1, TRIAP1, TRMT1, TRMT10C, TRMT61B, TSFM, TSHZ2, TSPAN14, TSPAN3, TSPYL1, TSR2, TTC14, TTC17, TTC3, TTC32, TUBA1A, TUBGCP2, TUT4, TXK, TXNIP, U2AF1, U2SURP, UBA52, UBAC2, UBE2B, UBE2D2, UBE2D3, UBE2E1, UBE2E2, UBQLN2, UBXN1, UBXN4, UFL1, UMPS, UQCRB, USP10, USP15, USP16, USP3, USP47, UTP15, UTP18, UTP23, UXT, VAMP2, VAPB, VHL, VIPR1, VPS35, VPS51, VRK1, WBP4, WDR33, WDR36, WDR43, WDR48, WDR74, WDR75, WHAMM, XPA, XPC, XPO4, XRCC6, YME1L1, YPEL2, YTHDC1, YTHDC2, ZBED11, ZBTB10, ZBTB20, ZBTB24, ZBTB25, ZC3H15, ZC3H6, ZC3H7A, ZEB1, ZFAND1, ZFP36L1, ZFR, ZNF10, ZNF101, ZNF107, ZNF134, ZNF14, ZNF148, ZNF160, ZNF22, ZNF24, ZNF274, ZNF287, ZNF292, ZNF3, ZNF302, ZNF32, ZNF326, ZNF331, ZNF362, ZNF394, ZNF414, ZNF430, ZNF431, ZNF451, ZNF496, ZNF506, ZNF507, ZNF563, ZNF586, ZNF638, ZNF644, ZNF721, ZNF749, ZNF75A, ZNF766, ZNF770, ZNF773, ZNF800, ZNF880, ZNF91, ZRANB2, ZSCAN18
Column: pnas.2506168123.sd02.xlsx-Supplementary_Table_4_Cluster_B-Unnamed_15

Genes (991): ABRACL, ACAA2, ACADVL, ACAT2, ACOT7, ACTB, ACTG1, ACTN4, ACTR2, ACTR3, ACYP1, ADRM1, AHSA1, AIP, AK2, AKR1A1, AKR7A2, ANAPC11, ANAPC15, ANAPC16, ANKRD10, ANLN, ANP32A, ANP32B, ANP32E, ANXA11, ANXA2, ANXA5, ANXA6, AP1M1, AP2M1, AP2S1, AP3S1, APMAP, APOBEC3B, APOBEC3C, APOBEC3G, APOBEC3H, ARF5, ARHGDIB, ARL3, ARL6IP1, ARL6IP6, ARPC1B, ARPC2, ARPC3, ARPC4, ARPC5, ARPC5L, ASF1B, ASPM, ASXL1, ATAD2, ATF3, ATOX1, ATP1B3, ATP5F1B, ATP5F1C, ATP5F1D, ATP5F1E, ATP5IF1, ATP5MC1, ATP5MC2, ATP5MC3, ATP5ME, ATP5MF, ATP5MG, ATP5MJ, ATP5MK, ATP5PB, ATP5PD, ATP5PF, ATP6V0B, ATP6V0E1, ATP6V0E2, ATP6V1F, AURKAIP1, AURKB, B2M, BACC1, BAG3, BANF1, BATF, BAX, BCAP31, BCL2L12, BHLHE40, BIRC5, BLOC1S1, BLVRA, BOLA3, BRK1, BSG, BST2, BTG3, BUB3, C11orf98, C12orf75, CACYBP, CALM2, CALM3, CALR, CANX, CAP1, CAPZB, CARD16, CARHSP1, CASP3, CBX3, CBX5, CCDC124, CCDC167, CCDC34, CCL3, CCL4, CCL5, CCNA2, CCNB1, CCNB2, CCT3, CCT4, CCT5, CCT6A, CCT8, CD164, CD2, CD200R1, CD27, CD38, CD3D, CD63, CD70, CD74, CD82, CD8A, CD8B, CD99, CDC20, CDC25B, CDC37, CDCA3, CDCA4, CDCA5, CDCA8, CDK1, CDK2, CDK2AP2, CDK4, CDKN2A, CDKN2C, CDKN3, CDT1, CENPA, CENPE, CENPF, CENPH, CENPK, CENPM, CENPN, CENPU, CENPW, CENPX, CEP55, CEP57, CFL1, CHCHD2, CHCHD5, CHMP4A, CHORDC1, CIAO2A, CIAO2B, CISD2, CISD3, CKAP2, CKAP2L, CKLF, CKS1B, CKS2, CLDND1, CLEC2D, CLIC1, CLSPN, CLTA, CMC1, CMC2, CMTM7, CNN2, CNPY3, CNTRL, COA3, COMMD1, COMMD4, COMT, COPE, COPS6, COPS9, COPZ1, CORO1A, COTL1, COX16, COX17, COX20, COX5A, COX5B, COX6A1, COX6B1, COX6C, COX7A2, COX7B, COX8A, COXFA4, CRELD2, CRIP1, CSK, CSNK2B, CSRP1, CST7, CSTB, CTNNAL1, CTSB, CTSC, CTSW, CXCR3, CYB5A, CYB5B, CYB5R3, CYBA, CYBC1, CYC1, CYCS, CYRIB, CYSTM1, DAD1, DBI, DBNL, DCP2, DCPS, DCTN2, DCTN3, DCXR, DDOST, DDT, DDX39A, DDX46, DECR1, DEK, DENND2D, DEPDC1B, DGUOK, DHFR, DLGAP5, DNAJA1, DNAJB1, DNAJB11, DNAJB4, DNAJC1, DNAJC15, DNAJC8, DNAJC9, DNMT1, DNPH1, DPM2, DPM3, DPY30, DRAP1, DTYMK, DUSP23, DUSP4, DUT, DYNC2I2, DYNLL1, DYNLRB1, EBP, ECH1, ECHS1, EDF1, EIF2S2, EIF4A3, EIF4E, EIF4EBP1, EIF6, ELAVL1, ELOB, ELOC, ELOVL5, EMC9, EMP3, ENO1, ENSA, ENY2, EOMES, ERH, ETFA, ETFB, EWSR1, EXOSC8, EZH2, EZR, FABP5, FAM111A, FAM3C, FAM50A, FANCI, FAS, FBXO5, FDPS, FEN1, FERMT3, FIBP, FKBP1A, FKBP2, FKBP4, FXYD2, GABARAP, GABARAPL2, GALM, GAPDH, GDI2, GET3, GGCT, GGH, GHITM, GIMAP4, GINS2, GLIPR2, GLRX, GMFG, GMNN, GNAI2, GNAS, GNB2, GNG5, GPAA1, GPI, GSDMD, GSTO1, GSTP1, GTF2A2, GTF2H5, GTF3C6, GTPBP8, GTSE1, GYG1, GZMA, GZMK, H1-2, H1-3, H1-4, H1-5, H2AC13, H2AC14, H2AC17, H2AX, H2AZ1, H2AZ2, H3-3A, H3C2, H4C3, HACD3, HADH, HAUS1, HAVCR2, HCFC1R1, HCLS1, HDAC1, HELLS, HERPUD1, HIKESHI, HINT2, HIRIP3, HJURP, HLA-A, HLA-B, HLA-C, HLA-DMA, HLA-DMB, HLA-DPA1, HLA-DPB1, HLA-DQA1, HLA-DQB1, HLA-DRA, HLA-DRB1, HLA-DRB5, HLA-F, HMGB1, HMGB2, HMGB3, HMGN1, HMGN2, HMGN3, HMGN4, HMOX1, HNRNPA2B1, HNRNPA3, HNRNPAB, HNRNPC, HNRNPDL, HNRNPF, HNRNPK, HNRNPLL, HNRNPR, HP1BP3, HPRT1, HSBP1, HSD17B10, HSP90AA1, HSP90AB1, HSP90B1, HSPA1A, HSPA1B, HSPA4, HSPA6, HSPA8, HSPB1, HSPD1, HSPE1, HSPH1, IAH1, ID3, IDH2, IDH3G, IER3IP1, IFI16, IFI27L1, IFI27L2, IFI35, IFI6, IFNG, IFT25, IL2RG, IL32, ILF2, ILK, INO80E, INPP1, IQGAP1, IRF2, ISG15, ITGA4, ITGAE, ITGB1, ITGB1BP1, ITGB2, ITGB3BP, ITM2A, ITM2C, JAKMIP1, JOSD2, JPT1, KDELR1, KDELR2, KGD4, KHDRBS1, KIF20B, KIF22, KIF23, KIF2C, KIFC1, KNL1, KPNA2, KPNB1, KRT10, KRTCAP2, LAG3, LAGE3, LAMTOR2, LAT, LBR, LCK, LCP1, LDHA, LGALS1, LIG1, LMAN1, LMAN2, LMCD1, LMNB1, LPXN, LRRFIP1, LSM2, LSM3, LSM4, LSM5, LSM6, LSM7, LSM8, LSP1, LY6E, LYST, M6PR, MACROH2A1, MAD2L1, MAD2L2, MAGOH, MAGOHB, MANF, MAP3K8, MAZ, MCM2, MCM3, MCM4, MCM5, MCM7, MCRIP1, MCTS1, MDH1, MDH2, MEA1, MEAF6, METTL26, MGST3, MICOS10, MIEN1, MIF, MIS18BP1, MITD1, MKI67, MOB1A, MOB4, MPC2, MPG, MRPL13, MRPL18, MRPL28, MRPL34, MRPL41, MRPL51, MRPL52, MRPL57, MRPS11, MRPS16, MRPS21, MRPS34, MRPS6, MSN, MT-CO1, MT1E, MT1F, MT1X, MT2A, MTCH2, MTHFD2, MTLN, MYCBP, MYL12A, MYL12B, MYL6, MYL6B, MYO1G, MZT1, MZT2A, MZT2B, NAA10, NAA38, NABP2, NAMPT, NAP1L1, NAPA, NASP, NAXE, NCAPG, NCAPH, NCOR2, NDC80, NDUFA1, NDUFA11, NDUFA12, NDUFA13, NDUFA2, NDUFA3, NDUFA6, NDUFA7, NDUFAB1, NDUFAF3, NDUFB1, NDUFB10, NDUFB11, NDUFB2, NDUFB3, NDUFB4, NDUFB5, NDUFB6, NDUFB7, NDUFC2, NDUFS5, NDUFS6, NDUFS7, NDUFS8, NDUFV1, NEDD8, NEIL3, NELFE, NENF, NHERF1, NHP2, NKG7, NONO, NOP10, NR4A1, NRM, NSD2, NT5C, NUCB1, NUCB2, NUCKS1, NUDC, NUDT1, NUDT21, NUDT5, NUF2, NUSAP1, NUTF2, OASL, OAZ1, OPTN, ORMDL2, OSTC, OSTF1, P4HB, PA2G4, PAFAH1B3, PARK7, PARP1, PARVG, PCBP1, PCLAF, PCMT1, PCNA, PDAP1, PDCD1, PDCD10, PDCD5, PDCD6, PDCL3, PDIA3, PDIA4, PDIA6, PET100, PFDN2, PFKL, PFN1, PGAM1, PGK1, PHB1, PHF19, PHLDA1, PHPT1, PIN1, PIN4, PKM, PKMYT1, PLAAT3, PLEKHJ1, PLK1, PLP2, PMAIP1, PMVK, PNKD, POLD2, POLD4, POLR1H, POLR2E, POLR2F, POLR2G, POLR2I, POLR2J, POLR2K, POLR2L, POLR3GL, POLR3K, POMP, PON2, POP4, POP5, PPDPF, PPIA, PPIB, PPIF, PPIH, PPM1G, PPP1CA, PPP1CC, PPP1R18, PPP2R1A, PPP4C, PRC1, PRDX1, PRDX2, PRDX3, PRDX5, PRELID1, PRF1, PRMT1, PRPSAP1, PRRG4, PSIP1, PSMA1, PSMA2, PSMA3, PSMA4, PSMA5, PSMA6, PSMA7, PSMB1, PSMB10, PSMB2, PSMB3, PSMB6, PSMB8, PSMB9, PSMC3, PSMC4, PSMC5, PSMD13, PSMD14, PSMD4, PSMD8, PSMD9, PSME1, PSME2, PSMG2, PSTPIP1, PTBP1, PTGES3, PTMA, PTMS, PTPN6, PTPN7, PTPRCAP, PTTG1, PYCARD, RAB11A, RAB11B, RAB1B, RAB27A, RAB5IF, RAB8A, RAC1, RAC2, RACGAP1, RAD21, RAD23A, RAD51AP1, RAD51C, RALY, RAN, RANBP1, RBBP4, RBBP7, RBM42, RBM8A, RBX1, RER1, RFC4, RFC5, RGS1, RGS2, RHEB, RHOA, RHOB, RHOC, RHOG, RNASEH2A, RNASEH2B, RNASEH2C, RNASEK, RNF167, RNF181, RNF5, RNPS1, ROMO1, RPA2, RPA3, RPL39L, RPN1, RPS27L, RRM1, RRM2, RTN3, RUVBL2, S100A11, S100A4, S100A6, SAC3D1, SACK1D, SAE1, SARNP, SAT1, SCAMP2, SCCPDH, SCP2, SDF2L1, SDHC, SDHD, SEC11A, SEC11C, SEC13, SEC61B, SEC61G, SELENOH, SELENOW, SEM1, SERF2, SERPINH1, SET, SF3B4, SF3B5, SFT2D1, SGO1, SH2D1A, SH2D2A, SH3BGRL, SH3BGRL3, SH3KBP1, SHISA5, SHKBP1, SHMT2, SIRPG, SIT1, SIVA1, SKA2, SLBP, SLC25A1, SLC25A11, SLC25A5, SLIRP, SMARCB1, SMC1A, SMC2, SMC3, SMC4, SMS, SNRNP25, SNRNP70, SNRPA, SNRPB, SNRPC, SNRPD1, SNRPD2, SNRPD3, SNRPE, SNRPF, SNRPG, SNX10, SNX17, SNX3, SOD1, SPATS2L, SPC24, SPC25, SPCS2, SPCS3, SPN, SQOR, SRA1, SRI, SRP14, SRP9, SRSF2, SRSF3, SRSF7, SRSF9, SSNA1, SSR3, SSRP1, STIP1, STMN1, STMP1, STOML2, STX11, SUB1, SUMO1, SUMO2, SUMO3, SUPT16H, SYNGR2, TACC3, TAF15, TALDO1, TAP1, TBCA, TBCB, TCEA1, TCF19, TCP1, TEX264, TFDP1, TIGIT, TIMM10, TIMM17B, TIMM8B, TIMMDC1, TK1, TMBIM4, TMBIM6, TMCO1, TMED9, TMEM106C, TMEM109, TMEM141, TMEM14A, TMEM160, TMEM167A, TMEM179B, TMEM230, TMEM256, TMEM258, TMPO, TMSB10, TMSB4X, TMUB1, TMX1, TNFRSF9, TOMM5, TOP2A, TOX, TOX2, TPGS2, TPI1, TPM3, TPM4, TPR, TPX2, TRA2B, TRAPPC1, TRAPPC2L, TRMT112, TROAP, TSEN15, TSPO, TSTD1, TUBA1B, TUBA1C, TUBB, TUBB4B, TUFM, TWF2, TXN, TXNDC12, TXNDC17, TXNL1, TYMS, UBA2, UBB, UBC, UBE2A, UBE2C, UBE2I, UBE2L3, UBE2L6, UBE2S, UBE2T, UBL5, UCP2, UFD1, UHRF1, UQCC2, UQCR10, UQCR11, UQCRC1, UQCRH, UQCRQ, USP1, VAMP5, VAMP8, VBP1, VCAM1, VDAC1, VDAC3, VIM, VOPP1, VPS28, VPS29, VRK1, WAS, WDR1, WDR54, WDR83OS, XRCC5, YEATS4, YIF1B, YWHAB, YWHAE, YWHAH, YWHAQ, ZDHHC12, ZFAND2A, ZNF706, ZNHIT1, ZWINT, ZYX
Column: pnas.2506168123.sd02.xlsx-Supplementary_Table_4_Cluster_B-Unnamed_18

Paper: PMC12849695 (part 2 of 2)
